Paper: PMC9585239
Source: Rummagene, which extracts columns of genes from supplementary tables. Genes are given as human symbols even where the study used another organism, and not in the table's order.

Column: fonc-12-971082.nxml--Gene_name
Caption: The results of gene mutation analysis in the two groups are shown in **Table 2**  Gene mutation analysis in newly diagnosed AML patients with and without BMFFLT3-ITDFLT3-TKDCEBPANPM1C-kitTP53RUNX1ASXL1DNMT3AIDH1IDH2SF3B1U2AF1SRSF2ZRSR2EZH2TET2CBLJAK2/V617FNRASKRASETV6SETBP1GATA2IKZF1
Genes (21): KRAS IDH2 RUNX1 TET2 ASXL1 CBL IDH1 ZRSR2 SRSF2 TP53 NPM1 CEBPA SF3B1 GATA2 ETV6 DNMT3A U2AF1 SETBP1 IKZF1 NRAS EZH2
